Paper: PMC8364433
Source: Rummagene, which extracts columns of genes from supplementary tables. Genes are given as human symbols even where the study used another organism, and not in the table's order.

Column: dddt-15-3451.nxml--RT-PCR_Primers
Caption: p<0.05 as statistically significant difference. The sequences of real-time PCR primers are listed in **Table 1**  Quantitative RT-PCR Primer Sequences (All Sequences from 5′ to 3′)ZEB1ZEB2CDH1CDH2VIMCLDN3β-actin
Genes (6): CLDN3, CDH2, ZEB2, VIM, CDH1, ZEB1
